Paper: PMC6008051
Source: Rummagene, which extracts columns of genes from supplementary tables. Genes are given as human symbols even where the study used another organism, and not in the table's order.

Column: elife-34613-supp9.xlsx-Sheet1-Gene
Caption: a list of all differentially expressed genes specifically involved in human skeletal muscle disorders (**Supplementary file 9**)  Differentially expressed genes annotated as being involved in skeletal muscle disease
Genes (526): NGFR SYNE2 ATP7A IRAK4 EPG5 DYSF GJB1 LMNB1 CAB39L TUBE1 VDAC3 MYOZ1 SCN1B SKI INPP5A UCP3 CDKN1A AGT SLC25A33 SERPINH1 DTNA SDC3 IDI2 SH3TC2 LIMS2 SCN5A SOCS1 PLS3 CXCL12 SERPINA3 MYH8 SLC34A1 ASPN TECRL ATP2A1 NEDD4 COL6A2 ARHGAP1 MRTFA HSD11B1 LBP DUSP1 TMEM43 BCL2L1 MYF5 LRRC8A TP53 HK1 POPDC1 APOA1 WFIKKN1 MAP3K4 JPH1 ZNF106 SDCBP PTBP2 TREX1 SBF2 DMPK ILF3 IL1A PDE5A HEXB DLX5 HINT1 MYL11 CNTF BAX TUBA4A CD86 TNNI3 SGCG BACE1 ENG FIG4 DCTN1 IGF1 COL4A2 CAP1 ACTA1 MYBPC2 DNA2 SLC1A1 BMP1 CXCL14 COL4A1 FOXO1 EMD TBCE ECEL1 EMILIN1 POMGNT2 RSU1 ARHGEF10 PPARGC1A OXCT1 ACLY AMY2B RNASEH1 CAPN3 B3GALNT2 FOXO3 ATF3 TGFBR3 HOXB2 RXYLT1 ADRA1A GNRH1 TNFSF13B FIS1 LPL IFNGR2 HEYL HADHA MORC2 USP19 PITX1 SIGMAR1 CGAS HLA-DQB1 DAB2 ABLIM1 TUBG1 TUBA1A DNASE2 TGM2 CSRP3 BIN1 FGF1 GMPPB ITGB3 TNNT1 MYD88 LMNA MAP2K3 CASP3 CAV3 HPGDS TUBB4B MYL1 TAX1BP3 GJC1 LRSAM1 TUBA8 HOXA2 COL25A1 SLC6A3 REEP1 SDC2 ITGB1 CYCS DHTKD1 HSPB3 COL1A2 POLG2 MED25 MYH1 NR3C1 COL3A1 CHRNG SLC25A46 GNB4 NFATC3 SLC25A4 INF2 XK BNIP3 MYCBP2 AHNAK NEFH RRM2B LMO7 NAGLU ITGA7 CYB561 PFN2 NR4A2 RYR1 CBLB COLGALT2 SPEG BSCL2 DST JAG1 ADRB3 EYA1 HIF1A HLX PARL MEOX1 H6PD NRG1 SCN7A CHKB TRIP4 PPP3CA KIF1B ACVR1 SCN10A ACHE LOXL2 HOMER1 AMY2A SPG11 MMP14 MFN2 CFL1 TGFBI HEY1 SSPN AARS1 RPS6KB1 COLEC12 CRPPA S100A11 DICER1 TNNT2 MYOD1 LMNB2 FLNC SIRT1 UCHL3 GDAP1 ID1 SPARC POMT1 SRPK3 DCTN2 GSS VAPB CDKN1C SLC2A4 EP300 SCN3B LOXL1 SCN9A ACTA2 MAVS C1QB PABPN1 VCP SGCB MME TRIM63 LDB3 SCN3A HTT ASCC1 NFKBIA ALS2 NF1 HARS1 MYF6 KDELR2 AIFM1 TGFB1 IGFALS CHRNE MYH2 SOD2 TBCD PRSS12 BNIP3L MAML1 DDX5 MTMR2 MYOF UBA1 FKRP RAB7A GAA MYT1 BDNF LITAF CTSS HPRT1 TGM1 EPO COL13A1 NEURL2 GEMIN2 YARS1 CAV1 CNBP BRCA1 PRPS1 TRPV4 TIA1 PDK4 SYT7 HSPB1 TLN2 CELF2 DNM1L SETX BICD2 TNFSF11 ADRB2 IL1B FGF10 TPM4 ADCYAP1 PMP22 POMT2 MYL3 TRIM72 SCN4A NDRG1 SLC1A2 KAT2A KEL FN1 HLA-DRB1 KIF21A GJA1 COL5A2 MET TRAF6 WFIKKN2 TMOD1 DMD TARDBP SGCA TLR4 MEOX2 PRX HLA-DQA1 RELA PPAT HLA-C NGF MYH7 COL12A1 CALD1 CNN3 SLC5A7 TGFBR2 GATM CAV2 KL MBNL1 PGRMC1 COL6A3 HLA-A PDE11A ZMPSTE24 SLC7A11 APOBEC2 DPAGT1 TAF13 MYOG RPS6KB2 GOLPH3 SLC6A6 CCL2 NOS1 SLC52A3 TUBD1 PPARA SERP1 HGF PHEX SURF1 DYNC1H1 STUB1 HNRNPDL RYR2 TUBA1C DGUOK PLCB1 AGTRAP CPQ ACADVL FGD4 MYOT IL17RA BUB1B TCAP PAX7 PLOD2 CHAT TUBB3 HSPB8 PLEC DOCK1 GDF11 SCN4B MYBPC1 HDAC6 JUP UTRN F2R CSRP2 HDAC5 RASSF1 MTMR14 FGFRL1 GAN TUBB1 RELB PPP3CB GADD45A TTN ACTN3 PFKM ADRA1D IGHMBP2 PPARGC1B ASAH1 LAMA2 FXR1 POLG CLIP3 TNNT3 TLR2 CHCHD10 SOD1 COL6A1 ACVR2B PTPRD VEGFA CFL2 SLC1A3 CFLAR DNAJB2 S1PR1 MB MSTN CD55 MMP2 STAT6 ADAM19 TRIO DAG1 DLX2 TRIM2 ANO5 ADIPOQ SGCD FBXO32 TUBB4A DNM2 TRAPPC11 PSAP RAE1 SQSTM1 PITX2 BGN DNAJB6 TRIM32 FBN1 SLC1A4 SYNE1 TCF15 MTM1 MAPT AR TMOD4 SBF1 HDAC1 KARS1 SNAP25 DDB2 SCYL1 DES PDK3 COL1A1 PTPRS GDNF MPZ MYH4 NEFL FBXO38 ZBTB20 CYP11A1 TNPO3 SMTNL1 SCN8A SYPL2 LTBP3 BUB3 SMCHD1 TK2 TBX1 CAST IFRD1 CCND3 CEBPB FKTN ADRB1 TIMP3 PLEKHG5 COL5A1 HDAC4 ADAM12 POMK POMGNT1 NTF3 FHL1 SAMHD1 TTPA COX6A1 TUBG2 TUBB2A LOX MYL2 AKT2 SCN2B SLC1A7 MAMSTR EGR2 TRIM54 KCNH2 IL6 EXTL1 IKBKB SCN11A HDAC2 AKT1 MYL4 TPM3 CACNB1 FST BCL2 G0S2 ACE

Column: elife-34613.nxml--Activated_TF
Caption: the 11 total skeletal muscle tissues. A summary of these results is provided in **Table 2**  Transcription factors predicted to be upstream of differentially regulated genesSP1HIF1ASMARCA4TCF7L2ARNT2CTNNB1STAT4MYCTP53FOXO3EGR2NFkB (complex)RB1GLI1MEF2CSTAT5BPPARGC1AMYOD1EPAS1Inhibited TFKDM5A
Genes (19): TP53 CTNNB1 TCF7L2 ARNT2 EGR2 SMARCA4 RB1 FOXO3 HIF1A STAT4 SP1 KDM5A MEF2C MYC EPAS1 GLI1 PPARGC1A STAT5B MYOD1
